Paper: PMC5677350
Gene lists read by software from the paper's tables and supplementary files (Rummagene). Names were converted to human gene symbols, whatever the organism studied; row order is not kept.

Column: 1701679_TableS1.xlsx-Sheet1-506_BBB_gene_list
Caption: http://advances.sciencemag.org/cgi/content/full/3/11/e1701679/DC1
Genes (474): ABCA1 ABCA10 ABCA12 ABCA13 ABCA2 ABCA3 ABCA4 ABCA5 ABCA6 ABCA7 ABCA8 ABCA9 ABCB1 ABCB10 ABCB11 ABCB4 ABCB5 ABCB6 ABCB7 ABCB8 ABCB9 ABCC1 ABCC10 ABCC11 ABCC12 ABCC2 ABCC3 ABCC4 ABCC5 ABCC6 ABCC8 ABCC9 ABCD1 ABCD2 ABCD3 ABCD4 ABCE1 ABCF1 ABCF2 ABCF3 ABCG1 ABCG2 ABCG4 ABCG5 ABCG8 CAV1 CAV2 CDH5 CFTR CLDN1 CLDN10 CLDN11 CLDN12 CLDN14 CLDN15 CLDN16 CLDN17 CLDN18 CLDN19 CLDN2 CLDN20 CLDN22 CLDN23 CLDN24 CLDN25 CLDN3 CLDN4 CLDN5 CLDN6 CLDN7 CLDN8 CLDN9 CLDND1 CLDND2 F11R FLT1 HIF1A ICAM1 ICAM2 ICAM3 ICAM4 JAM2 JAM3 MCAM NHERF1 NHERF2 OCLN PECAM1 RHCG SLC10A1 SLC10A2 SLC10A3 SLC10A4 SLC10A5 SLC10A6 SLC10A7 SLC11A1 SLC11A2 SLC12A1 SLC12A2 SLC12A3 SLC12A4 SLC12A5 SLC12A6 SLC12A7 SLC12A8 SLC12A9 SLC13A1 SLC13A2 SLC13A3 SLC13A4 SLC13A5 SLC14A1 SLC14A2 SLC15A1 SLC15A2 SLC15A3 SLC15A4 SLC15A5 SLC16A1 SLC16A10 SLC16A11 SLC16A12 SLC16A13 SLC16A14 SLC16A2 SLC16A3 SLC16A4 SLC16A5 SLC16A6 SLC16A7 SLC16A8 SLC16A9 SLC17A1 SLC17A2 SLC17A3 SLC17A4 SLC17A5 SLC17A6 SLC17A7 SLC17A8 SLC17A9 SLC18A1 SLC18A2 SLC18A3 SLC18B1 SLC19A1 SLC19A2 SLC19A3 SLC1A1 SLC1A2 SLC1A3 SLC1A4 SLC1A5 SLC1A6 SLC1A7 SLC20A1 SLC20A2 SLC22A1 SLC22A10 SLC22A11 SLC22A12 SLC22A13 SLC22A14 SLC22A15 SLC22A16 SLC22A17 SLC22A2 SLC22A23 SLC22A24 SLC22A25 SLC22A3 SLC22A31 SLC22A4 SLC22A5 SLC22A6 SLC22A7 SLC22A8 SLC22A9 SLC23A1 SLC23A2 SLC23A3 SLC24A1 SLC24A2 SLC24A3 SLC24A4 SLC24A5 SLC25A1 SLC25A10 SLC25A11 SLC25A12 SLC25A13 SLC25A14 SLC25A15 SLC25A16 SLC25A17 SLC25A18 SLC25A19 SLC25A2 SLC25A20 SLC25A21 SLC25A22 SLC25A23 SLC25A24 SLC25A25 SLC25A26 SLC25A27 SLC25A28 SLC25A29 SLC25A3 SLC25A30 SLC25A31 SLC25A32 SLC25A33 SLC25A34 SLC25A35 SLC25A36 SLC25A37 SLC25A38 SLC25A39 SLC25A4 SLC25A40 SLC25A41 SLC25A42 SLC25A43 SLC25A44 SLC25A45 SLC25A46 SLC25A47 SLC25A48 SLC25A5 SLC25A51 SLC25A52 SLC25A53 SLC25A6 SLC26A1 SLC26A11 SLC26A2 SLC26A3 SLC26A4 SLC26A5 SLC26A6 SLC26A7 SLC26A8 SLC26A9 SLC27A1 SLC27A2 SLC27A3 SLC27A4 SLC27A5 SLC27A6 SLC28A1 SLC28A2 SLC28A3 SLC29A1 SLC29A2 SLC29A3 SLC29A4 SLC2A1 SLC2A10 SLC2A11 SLC2A12 SLC2A13 SLC2A14 SLC2A2 SLC2A3 SLC2A4 SLC2A4RG SLC2A5 SLC2A6 SLC2A7 SLC2A8 SLC2A9 SLC30A1 SLC30A10 SLC30A2 SLC30A3 SLC30A4 SLC30A5 SLC30A6 SLC30A7 SLC30A8 SLC30A9 SLC31A1 SLC31A2 SLC32A1 SLC33A1 SLC34A1 SLC34A2 SLC34A3 SLC35A1 SLC35A2 SLC35A3 SLC35A4 SLC35A5 SLC35B1 SLC35B2 SLC35B3 SLC35B4 SLC35C1 SLC35D1 SLC35D2 SLC35D3 SLC35E1 SLC35E2B SLC35E3 SLC35E4 SLC35F1 SLC35F2 SLC35F3 SLC35F4 SLC35F5 SLC35F6 SLC35G1 SLC35G2 SLC35G3 SLC35G4 SLC35G5 SLC35G6 SLC35H1 SLC36A1 SLC36A2 SLC36A3 SLC36A4 SLC37A1 SLC37A2 SLC37A3 SLC37A4 SLC38A1 SLC38A10 SLC38A11 SLC38A2 SLC38A3 SLC38A4 SLC38A5 SLC38A6 SLC38A7 SLC38A8 SLC38A9 SLC39A1 SLC39A10 SLC39A11 SLC39A12 SLC39A13 SLC39A14 SLC39A2 SLC39A3 SLC39A4 SLC39A5 SLC39A6 SLC39A7 SLC39A8 SLC39A9 SLC3A1 SLC3A2 SLC40A1 SLC41A1 SLC41A2 SLC41A3 SLC43A1 SLC43A2 SLC43A3 SLC44A1 SLC44A2 SLC44A3 SLC44A4 SLC44A5 SLC45A1 SLC45A2 SLC45A3 SLC45A4 SLC46A1 SLC46A2 SLC46A3 SLC47A1 SLC47A2 SLC48A1 SLC4A1 SLC4A10 SLC4A11 SLC4A1AP SLC4A2 SLC4A3 SLC4A4 SLC4A5 SLC4A7 SLC4A8 SLC4A9 SLC50A1 SLC51A SLC51B SLC52A1 SLC52A2 SLC52A3 SLC5A1 SLC5A10 SLC5A11 SLC5A12 SLC5A2 SLC5A3 SLC5A4 SLC5A5 SLC5A6 SLC5A7 SLC5A8 SLC5A9 SLC67A1 SLC6A1 SLC6A11 SLC6A12 SLC6A13 SLC6A14 SLC6A15 SLC6A16 SLC6A17 SLC6A18 SLC6A19 SLC6A2 SLC6A20 SLC6A3 SLC6A4 SLC6A5 SLC6A6 SLC6A7 SLC6A8 SLC6A9 SLC7A1 SLC7A10 SLC7A11 SLC7A13 SLC7A14 SLC7A2 SLC7A3 SLC7A4 SLC7A5 SLC7A6 SLC7A6OS SLC7A7 SLC7A8 SLC7A9 SLC8A1 SLC8A2 SLC8A3 SLC8B1 SLC9A1 SLC9A2 SLC9A3 SLC9A4 SLC9A5 SLC9A6 SLC9A7 SLC9A8 SLC9A9 SLC9B1 SLC9B2 SLC9C1 SLC9C2 SLCO1A2 SLCO1B1 SLCO1B3 SLCO1C1 SLCO2A1 SLCO2B1 SLCO3A1 SLCO4A1 SLCO4C1 SLCO5A1 SLCO6A1 TJP1 TJP2 TJP3 UCP3 VCAM1 VWF
